Source: Rummagene, which extracts columns of genes from supplementary tables. Genes are given as human symbols even where the study used another organism, and not in the table's order.

Genes (5): C2 C3 C4A C5 C6
Column: 41467_2022_31599_MOESM4_ESM.xlsx-Fig_4c-Unnamed_0

Paper: PMC9253314
